Paper: PMC13524990
Gene lists read by software from the paper's tables and supplementary files (Rummagene). Names were converted to human gene symbols, whatever the organism studied; row order is not kept.

Column: v1.xml-Table_2-Hub_Gene_Symbol
Genes (5): NFKBIA CASP3 PPARG TNF IL1B
